Paper: PMC11061405
Gene lists read by software from the paper's tables and supplementary files (Rummagene). Names were converted to human gene symbols, whatever the organism studied; row order is not kept.

Column: Table1.docx-0-Gene; Table1.docx-1-Gene; Table1.docx-2-Gene; Table1.docx-3-Gene
Genes (20): RGS1 RGS10 RGS11 RGS12 RGS13 RGS14 RGS16 RGS17 RGS18 RGS19 RGS2 RGS20 RGS22 RGS3 RGS4 RGS5 RGS6 RGS7 RGS8 RGS9
